Paper: PMC10308154
Gene lists read by software from the paper's tables and supplementary files (Rummagene). Names were converted to human gene symbols, whatever the organism studied; row order is not kept.

Column: mmc13.xlsx-Sheet1-gene
Caption: Supplementary Table 6miRNAs predicted by common genes
Genes (34): RASD1, LGALS3, NTNG1, ACSS2, CNTNAP1, DCTPP1, ZHX2, VASN, ADAMTS1, MICAL1, SESN1, CISD1, TIPARP, SCD5, CLIP3, CCND1, CDC42EP2, CNR1, ADM, PIM1, FHL2, HMGCS1, ZSWIM5, LMNA, IDH1, STXBP1, H2BC21, CPS1, TIMP1, LIPA, PLEKHA4, NAP1L3, AQP11, PDGFRL

Column: mmc9.xlsx-Sheet1-Gene_1
Caption: Supplementary Table 2PPI Network (common genes)
Genes (49): ACAT2, HMGCR, CLIP3, PIM1, CDC42EP2, LIPA, LMNA, NUP62, ZHX2, FHL2, ADM, AQP11, CPS1, ATCAY, PHF21B, TIPARP, CISD1, CCND1, PRDM14, FDFT1, STXBP1, FAM131A, ABL1, NAP1L3, DHCR7, IDH1, TMEM97, TIMP1, INSIG1, MSMO1, LGALS3, H2BC21, FIGNL1, NTNG1, TMOD4, FDPS, CNTNAP1, PDGFRL, AGGF1, LAX1, HMGCS1, CILP, UBL7, CRACR2B, DKK3, PLEKHA4, IDI1, RASD1, SQLE

Column: mmc9.xlsx-Sheet1-Gene_2
Caption: Supplementary Table 2PPI Network (common genes)
Genes (53): LIPA, ZC3H12B, CISD1, HMGCS1, ZHX2, STXBP1, H2BC21, NAP1L3, CNR1, AQP11, PHF21B, ZSWIM5, NTNG1, FDPS, ADM, LGALS3, CCND1, TMEM97, DKK3, ACAT2, IDH1, DCTPP1, ADAMTS1, MSMO1, INSIG1, CLIP3, CNTNAP1, SQLE, RASD1, CPS1, CDC42EP2, LMNA, TIPARP, ARMH4, MICAL1, AGGF1, PIM1, FAM131A, TIMP1, DHCR7, SESN1, SCD5, ATCAY, FIGNL1, GDF10, PDGFRL, FDFT1, PLEKHA4, ACSS2, FHL2, CILP, HMGCR, VASN

Column: mmc16.xlsx-Sheet1-node1
Caption: Supplementary Table 9CeRNA regulatory network
Genes (13): CCND1, RASD1, CNTNAP1, SCD5, IDH1, CDC42EP2, ACSS2, AQP11, HMGCS1, VASN, PIM1, FHL2, CPS1

Column: mmc8.xlsx-Sheet1-gene
Caption: Supplementary Table 1Common genes for HSV-1 and AD
Genes (41): H2BC21, ADAMTS1, AQP11, SESN1, STXBP1, CDC42EP2, SCD5, PLEKHA4, FDPS, PHF21B, ZHX2, IDH1, NTNG1, CNR1, GDF10, LGALS3, PIM1, CCND1, ACSS2, CNTNAP1, VASN, CILP, TIMP1, CLIP3, ZC3H12B, LIPA, ADM, CPS1, PDGFRL, ATCAY, HMGCS1, CISD1, MICAL1, RASD1, ARMH4, DCTPP1, FHL2, LMNA, ZSWIM5, NAP1L3, TIPARP
